Paper: PMC9201692
Source: Rummagene, which extracts columns of genes from supplementary tables. Genes are given as human symbols even where the study used another organism, and not in the table's order.

Column: DataSheet7.XLSX-Sheet_1-gene
Caption: Click here for additional data file
Genes (9): AURKB, BIRC5, CCNA2, FOXM1, NEK2, PLK1, RRM2, TTK, UBE2C

Column: DataSheet2.xlsx-GSE166190-gene_id
Caption: Click here for additional data file
Genes (302): A2M, ABCA13, ACRV1, ADGB, ADRB1, AFF2, AHSP, ANLN, ANO5, ANTXR1, ANTXRL, ANXA3, AOX1, ARFGEF3, ARG1, ARHGEF4, ARSD, ATP1B2, ATP2C2, ATP8B4, ATP9A, AZU1, B4GALT6, BCL2L14, BCL2L15, BEX1, BHLHA15, BMP2, BNC2, BOLL, BPI, C1QA, C1QB, C4BPA, CABP1, CAMP, CAV1, CAV2, CD24, CD300H, CDC25C, CEACAM6, CEACAM8, CEBPE, CERKL, CHIT1, CHRFAM7A, CHRNA5, CHST1, CHST8, CILP2, CITED4, CLDN18, CLEC11A, CLEC18B, CLEC5A, CLTCL1, CMPK2, COL17A1, COL23A1, COL27A1, CRISP2, CRISP3, CRYGN, CTAGE6, CTSE, CTSG, CXCL11, CYYR1, DDX60, DEFA3, DEFA4, DNAH10, DNAH8, DOC2B, DSP, DUSP2, DYNLT5, DZIP1L, E2F8, EBF3, EFHC2, EGR3, ELANE, ELOVL3, EPSTI1, ERG, ETV7, FA2H, FAM47E, FBN1, FBXO43, FSTL3, FZD9, GAL3ST1, GATM, GCOM1, GGT5, GLDC, GLDN, GPR84, GPR87, GREB1, HBM, HBQ1, HBZ, HERC5, HERC6, HES4, HESX1, HEY1, HLA-DQA1, HLA-DQA2, HLA-DRB5, HOXA2, HOXA3, HP, HS3ST5, HSD17B2, HSD17B6, HTRA3, ICA1, IDO1, IFI27, IFI44, IFI44L, IFIT1, IFIT2, IFIT3, IFITM5, IL33R, INAVA, INHBA, IQGAP3, ISG15, ITGA9, JCHAIN, JUP, KCNK5, KCNN1, KIR2DL1, KIR2DS4, KLRC1, KLRF1, KRT1, KRT77, KRTAP16-1, L1TD1, LAMP3, LCN2, LHFPL6, LIF, LOC102724594, LPO, LRGUK, LRRIQ3, LTF, LVRN, LY6E, LYPD8, MED12L, MET, METTL27, MIXL1, MLNR, MMP8, MOV10L1, MPO, MRGPRE, MS4A3, MT2A, MYO16, MYO3B, MYOM2, MYT1L, MYZAP, MZB1, NAV2, NDN, NEBL, NIPAL2, NOSTRIN, NPIPB15, NPR3, NRN1, NXF3, OAS1, OAS2, OAS3, OASL, OLFM4, OLR1, OR52B6, OR52H1, OR6K3, OR6K6, OR6N1, OR6N2, OSTN, OVCH1, PAX8, PCDHGA10, PCDHGB4, PCDHGB5, PCOLCE2, PDE6H, PDPK1, PGLYRP1, PIWIL4, PKMYT1, PLA2G2D, PLA2G2F, PLA2G4C, PLAAT2, PLAU, PLCH1, PLPP3, PPFIA4, PPP1R1A, PPP4R4, PRKAG3, PROM1, PRRT4, PRSS27, PRTN3, PRUNE2, PTGES, PTH2R, PTPRB, PTX3, PXDN, PYGM, RAB13, RAPGEF5, RASAL1, RETN, RGPD2, RIBC2, RNASE3, RNF150, RSAD2, RTP4, S100B, SCD, SCGB3A1, SDC1, SEMA6B, SEPTIN4, SEPTIN5, SERPINA10, SERPINB10, SERPING1, SFRP1, SHC2, SHROOM4, SLAMF8, SLC22A14, SLC22A16, SLC27A2, SLC28A2, SLC28A3, SLC2A14, SLC2A5, SLC5A4, SORCS2, SPATC1, SPATS2L, SPOCD1, SRCIN1, STAB2, STBD1, STOX2, SUCNR1, SYCE3, SYT15, TACSTD2, TANGO2, TARM1, TCN1, TEAD1, TICRR, TMEM144, TMEM158, TMEM191B, TMEM45A, TMEM52B, TMEM92, TMPRSS4, TNFRSF17, TPO, TPST1, TRARG1, TUBB2B, UACA, UPP2, USP17L1, USP17L2, USP18, WDR64, ZNF334, ZNF723, ZNF727

Column: fphar-13-857730.nxml--Hub_gene; fphar-13-857730.nxml--Ensembl_gene_ID
Caption: obtained for subsequent analyses. The detail information of these 21 genes is shown in **Table 3**  COVID-19/NSCLC interactional hub genesENSG00000117399ENSG00000142945ENSG00000117650ENSG00000171848ENSG00000121152ENSG00000123485ENSG00000145386ENSG00000112742ENSG00000111206ENSG00000126787ENSG00000156970ENSG00000157456ENSG00000166851ENSG00000178999ENSG00000076382ENSG00000131747ENSG00000089685ENSG00000080986ENSG00000088325ENSG00000175063ENSG00000090889
Genes (21): AURKB, BIRC5, BUB1B, CCNA2, CCNB2, CDC20, DLGAP5, FOXM1, HJURP, KIF2C, KIF4A, NCAPH, NDC80, NEK2, PLK1, RRM2, SPAG5, TOP2A, TPX2, TTK, UBE2C

Column: DataSheet6.XLSX-Sheet_1-TF
Caption: Click here for additional data file
Genes (1609): ADNP, ADNP2, AEBP1, AEBP2, AHCTF1, AHDC1, AHR, AHRR, AIRE, AKAP8, AKAP8L, AKNA, ALX1, ALX3, ALX4, ANHX, ANKZF1, AR, ARGFX, ARHGAP35, ARID2, ARID3A, ARID3B, ARID3C, ARID5A, ARID5B, ARNT, ARNT2, ARX, ASCL1, ASCL2, ASCL3, ASCL4, ASCL5, ASH1L, ATF1, ATF2, ATF3, ATF4, ATF5, ATF6, ATF6B, ATF7, ATMIN, ATOH1, ATOH7, ATOH8, BACH1, BACH2, BARHL1, BARHL2, BARX1, BARX2, BATF, BATF2, BATF3, BAZ2A, BAZ2B, BBX, BCL11A, BCL11B, BCL6, BCL6B, BHLHA15, BHLHA9, BHLHE22, BHLHE23, BHLHE40, BHLHE41, BMAL1, BMAL2, BNC1, BNC2, BPTF, BRF2, BSX, CAMTA1, CAMTA2, CARF, CASZ1, CBLL2, CBX2, CC2D1A, CCDC17, CDC5L, CDX1, CDX2, CDX4, CEBPA, CEBPB, CEBPD, CEBPE, CEBPG, CEBPZ, CENPA, CENPB, CENPS, CENPT, CENPX, CGGBP1, CHAMP1, CHCHD3, CIC, CLOCK, CPEB1, CPXCR1, CREB1, CREB3, CREB3L1, CREB3L2, CREB3L3, CREB3L4, CREB5, CREBL2, CREBZF, CREM, CRX, CSRNP1, CSRNP2, CSRNP3, CTCF, CTCFL, CUX1, CUX2, CXXC1, CXXC4, CXXC5, DACH1, DACH2, DBP, DBX1, DBX2, DDIT3, DEAF1, DLX1, DLX2, DLX3, DLX4, DLX5, DLX6, DMBX1, DMRT1, DMRT2, DMRT3, DMRTA1, DMRTA2, DMRTB1, DMRTC2, DMTF1, DNMT1, DNTTIP1, DOT1L, DPF1, DPF3, DPRX, DR1, DRAP1, DRGX, DUX4, DUXA, DZIP1, E2F1, E2F2, E2F3, E2F4, E2F5, E2F6, E2F7, E2F8, E4F1, EBF1, EBF2, EBF3, EBF4, EEA1, EGR1, EGR2, EGR3, EGR4, EHF, ELF1, ELF2, ELF3, ELF4, ELF5, ELK1, ELK3, ELK4, EMX1, EMX2, EN1, EN2, EOMES, EPAS1, ERF, ERG, ESR1, ESR2, ESRRA, ESRRB, ESRRG, ESX1, ETS1, ETS2, ETV1, ETV2, ETV3, ETV3L, ETV4, ETV5, ETV6, ETV7, EVX1, EVX2, FAM170A, FBXL19, FERD3L, FEV, FEZF1, FEZF2, FIGLA, FIZ1, FLI1, FLYWCH1, FOS, FOSB, FOSL1, FOSL2, FOXA1, FOXA2, FOXA3, FOXB1, FOXB2, FOXC1, FOXC2, FOXD1, FOXD2, FOXD3, FOXD4, FOXD4L1, FOXD4L3, FOXD4L4, FOXD4L5, FOXD4L6, FOXE1, FOXE3, FOXF1, FOXF2, FOXG1, FOXH1, FOXI1, FOXI2, FOXI3, FOXJ1, FOXJ2, FOXJ3, FOXK1, FOXK2, FOXL1, FOXL2, FOXM1, FOXN1, FOXN2, FOXN3, FOXN4, FOXO1, FOXO3, FOXO4, FOXO6, FOXP1, FOXP2, FOXP3, FOXP4, FOXQ1, FOXR1, FOXR2, FOXS1, GABPA, GATA1, GATA2, GATA3, GATA4, GATA5, GATA6, GATAD2A, GATAD2B, GBX1, GBX2, GCM1, GCM2, GFI1, GFI1B, GLI1, GLI2, GLI3, GLI4, GLIS1, GLIS2, GLIS3, GLMP, GLYR1, GMEB1, GMEB2, GPBP1, GPBP1L1, GRHL1, GRHL2, GRHL3, GSC, GSC2, GSX1, GSX2, GTF2B, GTF2I, GTF2IRD1, GTF2IRD2, GTF2IRD2B, GTF3A, GZF1, HAND1, HAND2, HBP1, HDX, HELT, HES1, HES2, HES3, HES4, HES5, HES6, HES7, HESX1, HEY1, HEY2, HEYL, HHEX, HIC1, HIC2, HIF1A, HIF3A, HINFP, HIVEP1, HIVEP2, HIVEP3, HLF, HLX, HMBOX1, HMG20A, HMG20B, HMGA1, HMGA2, HMGN3, HMX1, HMX2, HMX3, HNF1A, HNF1B, HNF4A, HNF4G, HOMEZ, HOXA1, HOXA10, HOXA11, HOXA13, HOXA2, HOXA3, HOXA4, HOXA5, HOXA6, HOXA7, HOXA9, HOXB1, HOXB13, HOXB2, HOXB3, HOXB4, HOXB5, HOXB6, HOXB7, HOXB8, HOXB9, HOXC10, HOXC11, HOXC12, HOXC13, HOXC4, HOXC5, HOXC6, HOXC8, HOXC9, HOXD1, HOXD10, HOXD11, HOXD12, HOXD13, HOXD3, HOXD4, HOXD8, HOXD9, HSF1, HSF2, HSF4, HSF5, HSFX1, HSFX2, HSFY1, HSFY2, IKZF1, IKZF2, IKZF3, IKZF4, IKZF5, INSM1, INSM2, IRF1, IRF2, IRF3, IRF4, IRF5, IRF6, IRF7, IRF8, IRF9, IRX1, IRX2, IRX3, IRX4, IRX5, IRX6, ISL1, ISL2, ISX, JAZF1, JDP2, JRK, JRKL, JUN, JUNB, JUND, KAT7, KCMF1, KCNIP3, KDM2A, KDM2B, KDM5B, KIN, KLF1, KLF10, KLF11, KLF12, KLF13, KLF14, KLF15, KLF16, KLF17, KLF2, KLF3, KLF4, KLF5, KLF6, KLF7, KLF8, KLF9, KMT2A, KMT2B, L3MBTL1, L3MBTL3, L3MBTL4, LBX1, LBX2, LCOR, LCORL, LEF1, LEUTX, LHX1, LHX2, LHX3, LHX4, LHX5, LHX6, LHX8, LHX9, LIN28A, LIN28B, LIN54, LMX1A, LMX1B, LTF, LYL1, MAF, MAFA, MAFB, MAFF, MAFG, MAFK, MAX, MAZ, MBD1, MBD2, MBD3, MBD4, MBD6, MBNL2, MECOM, MECP2, MEF2A, MEF2B, MEF2C, MEF2D, MEIS1, MEIS2, MEIS3, MEOX1, MEOX2, MESP1, MESP2, MGA, MITF, MIXL1, MKX, MLX, MLXIP, MLXIPL, MNT, MNX1, MSANTD1, MSANTD3, MSANTD4, MSC, MSGN1, MSX1, MSX2, MTERF1, MTERF2, MTERF3, MTERF4, MTF1, MTF2, MXD1, MXD3, MXD4, MXI1, MYB, MYBL1, MYBL2, MYC, MYCL, MYCN, MYF5, MYF6, MYNN, MYOD1, MYOG, MYPOP, MYRF, MYRFL, MYSM1, MYT1, MYT1L, MZF1, NACC2, NAIF1, NANOG, NANOGNB, NANOGP8, NCOA1, NCOA2, NCOA3, NEUROD1, NEUROD2, NEUROD4, NEUROD6, NEUROG1, NEUROG2, NEUROG3, NFAT5, NFATC1, NFATC2, NFATC3, NFATC4, NFE2, NFE2L1, NFE2L2, NFE2L3, NFIA, NFIB, NFIC, NFIL3, NFIX, NFKB1, NFKB2, NFX1, NFXL1, NFYA, NFYB, NFYC, NHLH1, NHLH2, NKRF, NME2, NOBOX, NOTO, NPAS1, NPAS2, NPAS3, NPAS4, NR0B1, NR1D1, NR1D2, NR1H2, NR1H3, NR1H4, NR1I2, NR1I3, NR2C1, NR2C2, NR2E1, NR2E3, NR2F1, NR2F2, NR2F6, NR3C1, NR3C2, NR4A1, NR4A2, NR4A3, NR5A1, NR5A2, NR6A1, NRF1, NRL, OLIG1, OLIG2, OLIG3, ONECUT1, ONECUT2, ONECUT3, OSR1, OSR2, OTP, OTX1, OTX2, OVOL1, OVOL2, OVOL3, PA2G4, PATZ1, PAX1, PAX2, PAX3, PAX4, PAX5, PAX6, PAX7, PAX8, PAX9, PBX1, PBX2, PBX3, PBX4, PCGF2, PCGF6, PDX1, PEG3, PGR, PHF1, PHF20, PHF21A, PHOX2A, PHOX2B, PIN1, PITX1, PITX2, PITX3, PKNOX1, PKNOX2, PLAG1, PLAGL1, PLAGL2, PLSCR1, POGK, POU1F1, POU2AF1, POU2F1, POU2F2, POU2F3, POU3F1, POU3F2, POU3F3, POU3F4, POU4F1, POU4F2, POU4F3, POU5F1, POU5F1B, POU5F2, POU6F1, POU6F2, PPARA, PPARD, PPARG, PRDM1, PRDM10, PRDM12, PRDM13, PRDM14, PRDM15, PRDM16, PRDM2, PRDM4, PRDM5, PRDM6, PRDM8, PRDM9, PREB, PRMT3, PROP1, PROX1, PROX2, PRR12, PRRX1, PRRX2, PTF1A, PURA, PURB, PURG, RAG1, RARA, RARB, RARG, RAX, RAX2, RBAK, RBCK1, RBPJ, RBPJL, RBSN, REL, RELA, RELB, REPIN1, REST, REXO4, RFX1, RFX2, RFX3, RFX4, RFX5, RFX6, RFX7, RFX8, RHOXF1, RHOXF2, RHOXF2B, RLF, RORA, RORB, RORC, RREB1, RUNX1, RUNX2, RUNX3, RXRA, RXRB, RXRG, SAFB, SAFB2, SALL1, SALL2, SALL3, SALL4, SATB1, SATB2, SCAND3, SCMH1, SCML4, SCRT1, SCRT2, SCX, SEBOX, SETBP1, SETDB1, SETDB2, SGSM2, SHOX, SHOX2, SIM1, SIM2, SIX1, SIX2, SIX3, SIX4, SIX5, SIX6, SKI, SKIL, SKOR1, SKOR2, SLC2A4RG, SMAD1, SMAD3, SMAD4, SMAD5, SMAD9, SMYD3, SNAI1, SNAI2, SNAI3, SNAPC2, SNAPC4, SNAPC5, SOHLH1, SOHLH2, SON, SOX1, SOX10, SOX11, SOX12, SOX13, SOX14, SOX15, SOX17, SOX18, SOX2, SOX21, SOX3, SOX30, SOX4, SOX5, SOX6, SOX7, SOX8, SOX9, SP1, SP100, SP110, SP140, SP140L, SP2, SP3, SP4, SP5, SP6, SP7, SP8, SP9, SPDEF, SPEN, SPI1, SPIB, SPIC, SPZ1, SRCAP, SREBF1, SREBF2, SRF, SRY, ST18, STAT1, STAT2, STAT3, STAT4, STAT5A, STAT5B, STAT6, TAL1, TAL2, TBP, TBPL1, TBPL2, TBR1, TBX1, TBX10, TBX15, TBX18, TBX19, TBX2, TBX20, TBX21, TBX22, TBX3, TBX4, TBX5, TBX6, TBXT, TCF12, TCF15, TCF20, TCF21, TCF23, TCF24, TCF3, TCF4, TCF7, TCF7L1, TCF7L2, TCFL5, TEAD1, TEAD2, TEAD3, TEAD4, TEF, TERB1, TERF1, TERF2, TET1, TET2, TET3, TFAP2A, TFAP2B, TFAP2C, TFAP2D, TFAP2E, TFAP4, TFCP2, TFCP2L1, TFDP1, TFDP2, TFDP3, TFE3, TFEB, TFEC, TGIF1, TGIF2, TGIF2LX, TGIF2LY, THAP1, THAP10, THAP11, THAP12, THAP2, THAP3, THAP4, THAP5, THAP6, THAP7, THAP8, THAP9, THRA, THRB, THYN1, TIGD1, TIGD2, TIGD3, TIGD4, TIGD5, TIGD6, TIGD7, TLX1, TLX2, TLX3, TMF1, TOPORS, TP53, TP63, TP73, TPRX1, TRAFD1, TRERF1, TRPS1, TSC22D1, TSHZ1, TSHZ2, TSHZ3, TTF1, TWIST1, TWIST2, UBP1, UNCX, USF1, USF2, USF3, VAX1, VAX2, VDR, VENTX, VEZF1, VSX1, VSX2, WIZ, WT1, XBP1, XPA, YBX1, YBX2, YBX3, YY1, YY2, ZBED1, ZBED11, ZBED2, ZBED3, ZBED4, ZBED5, ZBED6, ZBTB1, ZBTB10, ZBTB11, ZBTB12, ZBTB14, ZBTB16, ZBTB17, ZBTB18, ZBTB2, ZBTB20, ZBTB21, ZBTB22, ZBTB24, ZBTB25, ZBTB26, ZBTB3, ZBTB32, ZBTB33, ZBTB34, ZBTB35, ZBTB37, ZBTB38, ZBTB39, ZBTB4, ZBTB40, ZBTB41, ZBTB42, ZBTB43, ZBTB44, ZBTB45, ZBTB46, ZBTB47, ZBTB48, ZBTB49, ZBTB5, ZBTB6, ZBTB7A, ZBTB7B, ZBTB7C, ZBTB8A, ZBTB8B, ZBTB9, ZC3H8, ZEB1, ZEB2, ZFAT, ZFHX2, ZFHX3, ZFHX4, ZFP1, ZFP14, ZFP2, ZFP28, ZFP3, ZFP30, ZFP37, ZFP41, ZFP42, ZFP57, ZFP62, ZFP64, ZFP69, ZFP69B, ZFP82, ZFP90, ZFP91, ZFP92, ZFPM1, ZFPM2, ZFX, ZFY, ZGLP1, ZGPAT, ZHX1, ZHX2, ZHX3, ZIC1, ZIC2, ZIC3, ZIC4, ZIC5, ZIK1, ZIM2, ZIM3, ZKSCAN1, ZKSCAN2, ZKSCAN3, ZKSCAN4, ZKSCAN5, ZKSCAN7, ZKSCAN8, ZMAT1, ZMAT4, ZNF10, ZNF100, ZNF101, ZNF107, ZNF112, ZNF114, ZNF117, ZNF12, ZNF121, ZNF124, ZNF132, ZNF133, ZNF134, ZNF135, ZNF136, ZNF138, ZNF14, ZNF140, ZNF141, ZNF142, ZNF143, ZNF146, ZNF148, ZNF154, ZNF155, ZNF157, ZNF16, ZNF160, ZNF165, ZNF169, ZNF17, ZNF174, ZNF175, ZNF177, ZNF18, ZNF180, ZNF181, ZNF182, ZNF184, ZNF189, ZNF19, ZNF195, ZNF197, ZNF2, ZNF20, ZNF200, ZNF202, ZNF205, ZNF207, ZNF208, ZNF211, ZNF212, ZNF213, ZNF214, ZNF215, ZNF217, ZNF219, ZNF22, ZNF221, ZNF222, ZNF223, ZNF224, ZNF225, ZNF226, ZNF227, ZNF229, ZNF23, ZNF230, ZNF232, ZNF233, ZNF234, ZNF235, ZNF236, ZNF239, ZNF24, ZNF248, ZNF25, ZNF250, ZNF251, ZNF253, ZNF254, ZNF256, ZNF257, ZNF26, ZNF260, ZNF263, ZNF264, ZNF266, ZNF267, ZNF268, ZNF273, ZNF274, ZNF275, ZNF276, ZNF277, ZNF28, ZNF280A, ZNF280B, ZNF280C, ZNF280D, ZNF281, ZNF282, ZNF283, ZNF284, ZNF285, ZNF286A, ZNF287, ZNF292, ZNF296, ZNF3, ZNF30, ZNF300, ZNF302, ZNF304, ZNF311, ZNF316, ZNF317, ZNF318, ZNF319, ZNF32, ZNF320, ZNF322, ZNF324, ZNF324B, ZNF326, ZNF329, ZNF331, ZNF333, ZNF334, ZNF335, ZNF337, ZNF33A, ZNF33B, ZNF34, ZNF341, ZNF343, ZNF345, ZNF346, ZNF347, ZNF35, ZNF350, ZNF354A, ZNF354B, ZNF354C, ZNF358, ZNF362, ZNF365, ZNF366, ZNF367, ZNF37A, ZNF382, ZNF383, ZNF384, ZNF385A, ZNF385B, ZNF385C, ZNF385D, ZNF391, ZNF394, ZNF395, ZNF396, ZNF397, ZNF398, ZNF404, ZNF407, ZNF408, ZNF41, ZNF410, ZNF414, ZNF415, ZNF416, ZNF417, ZNF418, ZNF419, ZNF420, ZNF423, ZNF425, ZNF426, ZNF428, ZNF429, ZNF43, ZNF430, ZNF431, ZNF432, ZNF433, ZNF436, ZNF438, ZNF439, ZNF44, ZNF440, ZNF441, ZNF442, ZNF443, ZNF444, ZNF445, ZNF446, ZNF449, ZNF45, ZNF451, ZNF454, ZNF460, ZNF461, ZNF462, ZNF467, ZNF468, ZNF469, ZNF470, ZNF471, ZNF473, ZNF474, ZNF479, ZNF48, ZNF480, ZNF483, ZNF484, ZNF485, ZNF486, ZNF487, ZNF488, ZNF490, ZNF491, ZNF492, ZNF493, ZNF496, ZNF497, ZNF500, ZNF501, ZNF502, ZNF503, ZNF506, ZNF507, ZNF510, ZNF511, ZNF512, ZNF512B, ZNF513, ZNF514, ZNF516, ZNF517, ZNF518A, ZNF518B, ZNF519, ZNF521, ZNF524, ZNF525, ZNF526, ZNF527, ZNF528, ZNF529, ZNF530, ZNF532, ZNF534, ZNF536, ZNF540, ZNF541, ZNF543, ZNF544, ZNF546, ZNF547, ZNF548, ZNF549, ZNF550, ZNF551, ZNF552, ZNF554, ZNF555, ZNF556, ZNF557, ZNF558, ZNF559, ZNF560, ZNF561, ZNF562, ZNF563, ZNF564, ZNF565, ZNF566, ZNF567, ZNF568, ZNF569, ZNF57, ZNF570, ZNF571, ZNF572, ZNF573, ZNF574, ZNF575, ZNF576, ZNF577, ZNF578, ZNF579, ZNF580, ZNF581, ZNF582, ZNF583, ZNF584, ZNF585A, ZNF585B, ZNF586, ZNF587, ZNF587B, ZNF589, ZNF592, ZNF594, ZNF595, ZNF596, ZNF597, ZNF598, ZNF599, ZNF600, ZNF605, ZNF606, ZNF607, ZNF608, ZNF609, ZNF610, ZNF611, ZNF613, ZNF614, ZNF615, ZNF616, ZNF618, ZNF619, ZNF620, ZNF621, ZNF623, ZNF624, ZNF625, ZNF626, ZNF627, ZNF628, ZNF629, ZNF630, ZNF639, ZNF641, ZNF644, ZNF646, ZNF648, ZNF649, ZNF652, ZNF653, ZNF654, ZNF655, ZNF658, ZNF66, ZNF660, ZNF662, ZNF664, ZNF665, ZNF667, ZNF668, ZNF669, ZNF670, ZNF671, ZNF672, ZNF674, ZNF675, ZNF676, ZNF677, ZNF678, ZNF679, ZNF680, ZNF681, ZNF682, ZNF683, ZNF684, ZNF687, ZNF688, ZNF689, ZNF69, ZNF691, ZNF692, ZNF695, ZNF696, ZNF697, ZNF699, ZNF7, ZNF70, ZNF700, ZNF701, ZNF703, ZNF704, ZNF705A, ZNF705B, ZNF705D, ZNF705G, ZNF706, ZNF707, ZNF708, ZNF709, ZNF71, ZNF710, ZNF711, ZNF713, ZNF714, ZNF716, ZNF717, ZNF718, ZNF721, ZNF724, ZNF726, ZNF727, ZNF728, ZNF729, ZNF730, ZNF732, ZNF735, ZNF736, ZNF737, ZNF74, ZNF740, ZNF746, ZNF747, ZNF749, ZNF750, ZNF75A, ZNF75D, ZNF76, ZNF761, ZNF763, ZNF764, ZNF765, ZNF766, ZNF768, ZNF77, ZNF770, ZNF771, ZNF772, ZNF773, ZNF774, ZNF775, ZNF776, ZNF777, ZNF778, ZNF780A, ZNF780B, ZNF782, ZNF783, ZNF784, ZNF785, ZNF786, ZNF787, ZNF789, ZNF79, ZNF790, ZNF791, ZNF792, ZNF793, ZNF799, ZNF8, ZNF80, ZNF800, ZNF804A, ZNF804B, ZNF805, ZNF808, ZNF81, ZNF813, ZNF814, ZNF816, ZNF821, ZNF823, ZNF827, ZNF829, ZNF83, ZNF830, ZNF831, ZNF835, ZNF836, ZNF837, ZNF84, ZNF841, ZNF843, ZNF844, ZNF845, ZNF846, ZNF85, ZNF850, ZNF852, ZNF853, ZNF860, ZNF865, ZNF875, ZNF878, ZNF879, ZNF880, ZNF883, ZNF888, ZNF891, ZNF90, ZNF91, ZNF92, ZNF93, ZNF98, ZNF99, ZSCAN1, ZSCAN10, ZSCAN12, ZSCAN16, ZSCAN18, ZSCAN2, ZSCAN20, ZSCAN21, ZSCAN22, ZSCAN23, ZSCAN25, ZSCAN26, ZSCAN29, ZSCAN30, ZSCAN31, ZSCAN32, ZSCAN4, ZSCAN5A, ZSCAN5B, ZSCAN5C, ZSCAN9, ZUP1, ZXDA, ZXDB, ZXDC, ZZZ3
